Paper: PMC5599639
Gene lists read by software from the paper's tables and supplementary files (Rummagene). Names were converted to human gene symbols, whatever the organism studied; row order is not kept.

Column: 41598_2017_Article_10199.nxml--Unnamed_1
Caption: K annotation data set provided by Illumina: AGRN, C1orf170, FAM41C, FLJ39609, HES4, ISG15, KLHL17, NOC**2**  Nineteen differentially methylated gene regions in common to early stage tumorsAGNRPERM1FAM41CLOC100130417HES4ISG15KLHL17NOC2LPLEKHN1SAMD11WASH7P
Genes (7): PLEKHN1 SAMD11 PERM1 ISG15 HES4 KLHL17 NOC2L
